Paper: PMC12627565
Gene lists read by software from the paper's tables and supplementary files (Rummagene). Names were converted to human gene symbols, whatever the organism studied; row order is not kept.

Column: 41392_2025_2468_MOESM2_ESM.xlsx-Supplementary_Table_1-Unnamed_1
Genes (429): AAGAB, AAMP, AASS, ABCD1, ABCD3, ABCD4, ABHD12, ABHD16A, ACAD8, ACAD9, ACADM, ACADS, ACE2, ACOT9, ACSL4, ACSS1, ADAM10, ADAM9, ADAMTS9, ADRM1, AFG3L2, AGK, AGPAT3, AGPAT5, AGPS, AHCTF1, AKT1, ALDH1B1, ALDH4A1, ALDOA, ALG1, ALG5, ANK2, ANKRD17, ANXA5, APP, APPL1, ARHGEF28, ARMCX3, ATAD1, ATG3, ATL3, ATOX1, ATP2A2, ATP2C1, ATP5F1C, ATP5ME, ATP5PB, ATP6V0D1, BCKDHA, BDH1, BID, BKGD, BLMH, BROX, BTK, BUD31, CACYBP, CAD, CAP2, CAPZA2, CARD19, CC2D1A, CCDC22, CCDC47, CCDC51, CCT6A, CD59, CD9, CDC73, CDKN2AIP, CEBPZ, CHKB, CHORDC1, CLASP2, CLPB, CLPTM1L, CLPX, CMAS, CMC2, CNN2, CNOT3, CNOT9, COA7, COG2, COL18A1, COL6A3, COLGALT1, COMMD10, COPS5, COQ5, COX20, CPAP, CPD, CPM, CRTAP, CTIF, CYB5R1, DBNL, DBT, DCAKD, DDI2, DDX21, DENR, DERA, DHCR24, DHX30, DIABLO, DIP2B, DNAJB12, DNAJC16, DNAJC7, DNPH1, DRG1, DSP, ECE1, EEF1B2, EMC4, ERP29, EXD2, EXOSC2, FAM20B, FAM3A, FAR1, FBXL20, FDX1, FDXR, FECH, FKBP11, FKBP4, FKBP8, FOXRED1, FSCN1, FST, GAMT, GCDH, GID8, GLG1, GLO1, GLUD1, GMPPA, GNL3, GNPAT, GNPTG, GOLM1, GOLPH3L, GPAT4, GRAMD1B, GRB14, GRSF1, GSTM2, GSTP1, HBG1, HBG2, HCCS, HCK, HDGF, HINT1, HINT2, HK1, HLA-A, HMGCL, HNRNPUL1, HPRT1, HSD17B12, HSD17B4, HSD17B8, HSDL2, HSP90AA1, HSPA13, HSPA4, HSPBP1, HTATIP2, IDH3A, IDH3B, IGSF8, IKBIP, ILKAP, INTS6, IPO7, ISCU, ITPR1, ITPR2, JAK1, KGD4, KHDRBS1, KPNA2, KTI12, LACTB, LAMB2, LMNA, LPCAT2, LSG1, LSP1, LTBP1, LYRM4, LZIC, MAGT1, MAN2A1, MANEA, MAPRE2, MBD3, MCAT, MEGF8, METAP2, METTL26, MFSD6, MGAT1, MGST1, MIA2, MLLT1, MMGT1, MPST, MRPL1, MRPL12, MRPL16, MRPL39, MRPL43, MRPL46, MRPL53, MRPL58, MRPL9, MRPS18B, MRPS22, MRPS23, MRPS30, MRPS33, MRPS34, MRPS7, MT-ATP8, MT-CYB, MTAP, MTHFS, MTPAP, MTX2, MVK, MYH9, MYOF, NAB2, NAPRT, NASP, NAT10, NBAS, NBEAL2, NDC1, NDUFA11, NDUFAF2, NDUFAF4, NDUFB11, NDUFS7, NELFB, NFS1, NFU1, NFXL1, NIF3L1, NIPBL, NME3, NOC2L, NOL6, NRBP1, NRP1, NSFL1C, NSUN4, NUDCD1, NUDT19, NUDT3, NUP188, NUP43, NUP88, OAT, ODR4, OS9, OXCT1, OXSM, PAICS, PANK4, PARS2, PCOLCE, PDIA5, PDPR, PDXDC1, PEX11B, PFDN4, PFDN5, PGAM5, PGLS, PGM1, PGM3, PGP, PHB1, PHKG2, PI4K2A, PIGG, PIGT, PITHD1, PKM, PKN1, PLD2, PMPCA, PNPT1, POLDIP2, POMGNT1, PPIH, PPIP5K2, PPP1CB, PPP1R21, PPP4C, PRDX2, PRDX6, PRORP, PRPF6, PSMA7, PSMD14, PTMA, PTPN1, PTPN9, PYCR1, QRICH1, RABGAP1, RABGEF1, RAD23B, RAP1GDS1, RARS2, RASA1, RB1CC1, RBP1, RCC1L, RCN2, RCOR1, RETSAT, RHOT2, RPTOR, RTCA, RUVBL1, SARM1, SCCPDH, SCP2, SDF4, SEC24A, SEC62, SEL1L, SEPHS1, SEPTIN8, SERPINB8, SET, SFXN5, SHTN1, SIGMAR1, SKIC8, SLC12A4, SLC25A1, SLC27A1, SLC27A4, SLC35E1, SLC35F6, SMAD3, SNW1, SOWAHC, SPCS2, SPTLC1, SPTLC2, SREBF2, SRPRB, SRXN1, ST3GAL4, STAM, STIP1, STX2, SUCLG1, SUMF2, TAB1, TAP1, TAP2, TAPT1, TBCA, TBL2, TBL3, TCEA3, TCEAL3, TECR, TEX264, TFAM, TFB2M, TFPI, TIMM13, TIMM50, TIMM9, TIMMDC1, TKFC, TMEM120A, TMEM126A, TMEM181, TMEM201, TMEM209, TMEM214, TMT1B, TMX3, TOR1AIP2, TPD52, TPM1, TPM3, TRAPPC12, TRIM4, TRIOBP, TRMT10C, TSN, TST, TTC17, TUFM, TXNDC5, UBE2L3, UBL4A, UBQLN4, UGGT2, ULBP3, UQCR10, UQCRC2, UROD, UTP20, VARS2, WDR18, WDR36, WNT5A, YAP1, YME1L1, ZC3H15, ZCCHC3, ZFYVE1, ZNF428

Column: 41392_2025_2468_MOESM2_ESM.xlsx-Supplementary_Table_3-Supplementary_Table_3_The_differential_expressed_genes_of_RNA-seq_data_between_nPKM2_and_KO_cells
Genes (368): ABCF2-H2BK1, ABLIM2, ACBD4, ACTBL2, ADAM12, ADAMTSL4, AHRR, AKR1B1, ALPP, ALS2CL, ANKRD1, ANLN, APLP1, APOE, AQP3, ARHGAP11A, ARHGAP45, ARRDC4, ASPM, ATG9B, ATP1A2, AURKA, AZGP1, BAIAP3, BARD1, BCO2, BDH2, BEX1, BIRC3, BIRC5, BRIP1, BST2, BUB1, BUB1B, C11orf86, C19orf33, C1orf162, C2, C5, CA11, CALCOCO1, CAMK1G, CCDC18, CCL20, CCL26, CCNA2, CCNB1, CCNB2, CCNF, CD163L1, CD180, CD200R1, CD22, CDA, CDC20, CDC25B, CDC25C, CDC42EP2, CDCA2, CDCA3, CDCA8, CDH6, CDK1, CDKN2C, CDKN3, CEACAM19, CENPA, CENPE, CENPF, CENPH, CENPK, CENPM, CENPW, CEP55, CERS4, CGB8, CHI3L1, CIP2A, CIT, CITED4, CKAP2, CLDN1, COL1A1, COL1A2, COL3A1, COX6B2, CPA4, CPNE7, CPZ, CRADD, CRIPTO, CRYAB, CRYBG1, CRYM, CSDC2, CTAGE1, CXCL8, CXCR5, CYB5R1, CYP11A1, CYP17A1, DAGLB, DBF4B, DBNDD2, DEPDC1, DEPDC1B, DES, DLGAP5, DNA2, DPYSL3, DYDC2, EEF1A2, EFNA1, EGFL7, ENPP2, ERVV-2, ESPN, FA2H, FAM131C, FAM180A, FAM43B, FAM50B, FBXO2, FBXO44, FGF18, FIRRM, FNDC11, FOXD3, FOXM1, FRG2B, FTCD, FUCA1, GABARAPL1, GAL3ST1, GALNT15, GAST, GDF15, GIPR, GOLT1A, GPC6, GPD2, GPR155, GPSM2, GSTM3, GTSE1, H2AC6, H2AX, H2BC5, HAP1, HAPLN3, HCFC1R1, HERC5, HJURP, HMCN1, HMGB2, HMGB3, HMGN2, HMMR, HR, HSD17B14, HSH2D, HUNK, HYLS1, ICAM1, ICAM5, IER3, IFI27, IFI30, IFI6, IFITM10, IGSF23, IL12A, IL1RN, IL32, IL3RA, IL4I1, ISG15, ITGA11, ITGA7, JUP, KCNS1, KIAA0408, KIF11, KIF14, KIF15, KIF18B, KIF20A, KIF20B, KIF22, KIF23, KIF2C, KIF4A, KLHL30, KLHL31, KNL1, KNSTRN, KRT14, KRT23, KRT34, KRT38, KRT86, KRTAP1-1, KRTAP1-5, KRTAP2-3, LAT2, LDHD, LGMN, LIPH, LMNB1, LMNB2, LMTK3, LOXL4, LRG1, LRP8, LRRN4CL, LTF, LUZP2, LY6G6C, LYPD3, MAD2L1, MAFA, MAOA, MAST1, MBOAT1, MELK, MGP, MKI67, MMP12, MPHOSPH9, MRAP2, MSMO1, MT1F, MTCL2, MX1, MXD3, MYOM1, MYOZ2, MYZAP, NAV2, NCAPD2, NCAPG2, NDC80, NECAB2, NEK2, NEURL1B, NIBAN1, NOXA1, NPAS1, NSD2, NUDT4B, NUF2, NUSAP1, OASL, OIP5, OLAH, OTUD1, PADI3, PARPBP, PBK, PBXIP1, PCDH1, PCLAF, PCNT, PHF19, PHGDH, PIF1, PIMREG, PINK1, PIWIL2, PKD1L2, PKM, PLA2G4C, PLK1, PLK3, PLK4, PLK5, POC1B-GALNT4, POGLUT3, POLD4, PPM1J, PRC1, PRR11, PRR36, PTGES, PTPRH, RACGAP1, RASD1, RELB, REN, RFPL4A, RGS9, RNF128, ROR1, RTBDN, RTKN2, RUMY3, S100P, SACK1D, SAPCD2, SAT1, SBK2, SCARA3, SCG5, SELENOM, SERPINB2, SERPINB7, SERPINH1, SERPINI1, SGO2, SH2D3C, SH3PXD2A, SHC2, SHCBP1, SLC12A7, SLC16A4, SLC16A5, SLC17A5, SLC67A1, SLITRK6, SMC4, SPAG5, SPDL1, SPINT1, STAT4, STIL, SYNE2, SYNPO2L, SYT11, SYT12, TACC3, TAGLN, TEX26, TJP3, TK1, TM4SF4, TM7SF2, TMEM151A, TMEM225B, TMEM40, TMPO, TNFRSF8, TNFRSF9, TNXB, TOP2A, TP53INP1, TPX2, TRAPPC6A, TRIM54, TROAP, TRPM8, TSPAN13, TTK, TUBB4A, UBE2C, UCN, UGT1A7, UPB1, UPK3B, USP2, VTN, VWCE, VWF, WBP2, WNT4, ZNF280A, ZNF467, ZNF555, ZP3

Column: 41392_2025_2468_MOESM2_ESM.xlsx-Supplementary_Table_3-Unnamed_1
Genes (368): ABLIM2, ACBD4, ACTBL2, ADAM12, ADAMTSL4, AHRR, AKR1B1, ALPP, ALS2CL, ANKRD1, ANLN, APLP1, APOE, AQP3, ARHGAP11A, ARHGAP45, ARRDC4, ASPM, ATG9B, ATP1A2, AURKA, AZGP1, BAIAP3, BARD1, BCO2, BDH2, BEX1, BIRC3, BIRC5, BRIP1, BST2, BUB1, BUB1B, C11orf86, C19orf33, C1orf162, C2, C5, CA11, CALCOCO1, CAMK1G, CCDC18, CCL20, CCL26, CCNA2, CCNB1, CCNB2, CCNF, CD163L1, CD180, CD200R1, CD22, CDA, CDC20, CDC25B, CDC25C, CDC42EP2, CDCA2, CDCA3, CDCA8, CDH6, CDK1, CDKN2C, CDKN3, CEACAM19, CENPA, CENPE, CENPF, CENPH, CENPK, CENPM, CENPW, CEP55, CERS4, CGB8, CHI3L1, CIP2A, CIT, CITED4, CKAP2, CLDN1, COL1A1, COL1A2, COL3A1, COX6B2, CPA4, CPNE7, CPZ, CRADD, CRIPTO, CRYAB, CRYBG1, CRYM, CSDC2, CTAGE1, CXCL8, CXCR5, CYB5R1, CYP11A1, CYP17A1, DAGLB, DBF4B, DBNDD2, DEPDC1, DEPDC1B, DES, DLGAP5, DNA2, DPYSL3, DYDC2, EEF1A2, EFNA1, EGFL7, ENPP2, ERVV-2, ESPN, FA2H, FAM131C, FAM180A, FAM43B, FAM50B, FBXO2, FBXO44, FGF18, FIRRM, FNDC11, FOXD3, FOXM1, FRG2B, FTCD, FUCA1, GABARAPL1, GAL3ST1, GALNT15, GAST, GDF15, GIPR, GOLT1A, GPC6, GPD2, GPR155, GPSM2, GSTM3, GTSE1, H2AC6, H2AX, H2BC5, HAP1, HAPLN3, HCFC1R1, HERC5, HJURP, HMCN1, HMGB2, HMGB3, HMGN2, HMMR, HR, HSD17B14, HSH2D, HUNK, HYLS1, ICAM1, ICAM5, IER3, IFI27, IFI30, IFI6, IFITM10, IGSF23, IL12A, IL1RN, IL32, IL3RA, IL4I1, ISG15, ITGA11, ITGA7, JUP, KCNS1, KIAA0408, KIF11, KIF14, KIF15, KIF18B, KIF20A, KIF20B, KIF22, KIF23, KIF2C, KIF4A, KLHL30, KLHL31, KNL1, KNSTRN, KRT14, KRT23, KRT34, KRT38, KRT86, KRTAP1-1, KRTAP1-5, KRTAP2-3, LAT2, LDHD, LGMN, LIPH, LMNB1, LMNB2, LMTK3, LOXL4, LRG1, LRP8, LRRN4CL, LTF, LUZP2, LY6G6C, LYPD3, MAD2L1, MAFA, MAOA, MAST1, MBOAT1, MELK, MGP, MKI67, MMP12, MPHOSPH9, MRAP2, MSMO1, MT1F, MTCL2, MX1, MXD3, MYOM1, MYOZ2, MYZAP, NAV2, NCAPD2, NCAPG2, NDC80, NECAB2, NEK2, NEURL1B, NIBAN1, NOXA1, NPAS1, NSD2, NUDT4B, NUF2, NUSAP1, OASL, OIP5, OLAH, OTUD1, PADI3, PARPBP, PBK, PBXIP1, PCDH1, PCLAF, PCNT, PHF19, PHGDH, PIF1, PIMREG, PINK1, PIWIL2, PKD1L2, PKM, PLA2G4C, PLK1, PLK3, PLK4, PLK5, POC1B-GALNT4, POGLUT3, POLD4, PPM1J, PRC1, PRR11, PRR36, PTGES, PTPRH, RACGAP1, RASD1, RELB, REN, RFPL4A, RGS9, RNF128, ROR1, RTBDN, RTKN2, RUMY3, S100P, SACK1D, SAPCD2, SAT1, SBK2, SCARA3, SCG5, SELENOM, SERPINB2, SERPINB7, SERPINH1, SERPINI1, SGO2, SH2D3C, SH3PXD2A, SHC2, SHCBP1, SLC12A7, SLC16A4, SLC16A5, SLC17A5, SLC67A1, SLITRK6, SMC4, SPAG5, SPDL1, SPINT1, STAT4, STIL, SYNE2, SYNPO2L, SYT11, SYT12, TACC3, TAGLN, TEX26, TJP3, TK1, TM4SF4, TM7SF2, TMEM151A, TMEM225B, TMEM40, TMPO, TNFRSF8, TNFRSF9, TNXB, TOP2A, TP53INP1, TPX2, TRAPPC6A, TRIM54, TROAP, TRPM8, TSPAN13, TTK, TUBB4A, UBE2C, UCN, UGT1A5, UGT1A7, UPB1, UPK3B, USP2, VTN, VWCE, VWF, WBP2, WNT4, ZNF280A, ZNF467, ZNF555, ZP3

Column: 41392_2025_2468_MOESM4_ESM.xlsx-fig_1b-Gene_name
Genes (18): AKT1, ALDOA, BID, BLMH, GAMT, GLO1, GSTM2, GSTP1, MTAP, MTHFS, MVK, NDUFB11, NUDT3, PGM1, PHKG2, PKM, PPP1CB, TKFC

Column: 41392_2025_2468_MOESM4_ESM.xlsx-fig_1c-Gene
Genes (8): ACOT9, ACSS1, ALDOA, GSTP1, PANK4, PGM3, PGP, PKM

Column: 41392_2025_2468_MOESM4_ESM.xlsx-sup_Fig_1g-Variable
Genes (11): ALDOA, AR, FBP1, LDHB, MT-CO2, PGK1, PGK2, PGM1, PKLR, PKM, TPI1

Column: 41392_2025_2468_MOESM4_ESM.xlsx-sup_Fig_9c-gene_name
Genes (17): C19orf33, CAMK1G, CD163L1, CD22, CRYM, FOXD3, GABARAPL1, KIAA0408, KRT23, KRT34, KRT38, KRTAP2-3, LOXL4, MX1, MYZAP, RGS9, ZNF467

Column: 41392_2025_2468_MOESM4_ESM.xlsx-sup_Fig_9d-gene_name
Genes (225): ABLIM2, ACBD4, ACTBL2, ADAMTSL4, AHRR, AKR1B1, ALPP, ALS2CL, ANKRD1, APLP1, APOE, AQP3, ARHGAP45, ARRDC4, ATG9B, ATP1A2, AZGP1, BAIAP3, BCO2, BDH2, BEX1, BIRC3, BST2, C11orf86, C19orf33, C1orf162, C2, CA11, CALCOCO1, CAMK1G, CCL20, CCL26, CD163L1, CD200R1, CD22, CDA, CDC42EP2, CEACAM19, CERS4, CGB8, CITED4, CLDN1, COX6B2, CPA4, CPNE7, CPZ, CRADD, CRIPTO, CRYAB, CRYM, CSDC2, CTAGE1, CXCL8, CXCR5, CYB5R1, CYP11A1, CYP17A1, DAGLB, DBNDD2, DES, DYDC2, EEF1A2, EFNA1, EGFL7, ENPP2, ERVV-2, ESPN, FA2H, FAM131C, FAM180A, FAM43B, FAM50B, FBXO2, FBXO44, FGF18, FNDC11, FOXD3, FRG2B, FTCD, FUCA1, GABARAPL1, GAL3ST1, GALNT15, GAST, GDF15, GIPR, GOLT1A, GPR155, GSTM3, H2AC6, H2BC5, HAP1, HAPLN3, HCFC1R1, HERC5, HR, HSD17B14, HSH2D, ICAM1, ICAM5, IER3, IFI27, IFI30, IFI6, IFITM10, IGSF23, IL12A, IL1RN, IL32, IL3RA, IL4I1, ISG15, ITGA7, JUP, KIAA0408, KLHL30, KLHL31, KRT14, KRT23, KRT34, KRT38, KRT86, KRTAP1-1, KRTAP1-5, KRTAP2-3, LAT2, LDHD, LGMN, LIPH, LMTK3, LOXL4, LRG1, LRRN4CL, LTF, LY6G6C, LYPD3, MAFA, MAOA, MAST1, MMP12, MSMO1, MT1F, MX1, MYOM1, MYOZ2, MYZAP, NECAB2, NOXA1, NPAS1, OASL, OLAH, OTUD1, PADI3, PBXIP1, PCDH1, PINK1, PIWIL2, PKD1L2, PLA2G4C, PLK3, PLK5, POLD4, PPM1J, PRR36, PTGES, PTPRH, RASD1, RELB, REN, RFPL4A, RGS9, RNF128, RTBDN, S100P, SAT1, SBK2, SCG5, SELENOM, SERPINB2, SERPINB7, SERPINI1, SH2D3C, SHC2, SLC12A7, SLC16A4, SLC16A5, SLC17A5, SLC67A1, SLITRK6, SPINT1, STAT4, SYNPO2L, SYT11, SYT12, TEX26, TJP3, TM4SF4, TM7SF2, TMEM151A, TMEM225B, TMEM40, TNFRSF8, TNFRSF9, TNXB, TP53INP1, TRAPPC6A, TRIM54, TRPM8, TSPAN13, TUBB4A, UCN, UGT1A5, UGT1A7, UPB1, UPK3B, USP2, VTN, VWCE, VWF, WBP2, WNT4, ZNF280A, ZNF467, ZNF555, ZP3
